Paper: PMC6168250
Gene lists read by software from the paper's tables and supplementary files (Rummagene). Names were converted to human gene symbols, whatever the organism studied; row order is not kept.

Column: JCB_201802018.nxml--Gene
Caption: of muscle homogenates with AMP-PNP, and analyzed by mass spectrometry (Fig. 1 A and **Table 1**)  Kinases that bound the insoluble fraction of 3-d-denervated mouse TA muscleCDK5LYNMAPK12PRKCQPRKAR2ACAMK2AMAPKAPK2PDK4GSK3BILKGALK2CSNK2ADCAKDRIOK3
Genes (13): RIOK3, LYN, GALK2, MAPKAPK2, GSK3B, DCAKD, PRKAR2A, CDK5, ILK, PRKCQ, PDK4, MAPK12, CAMK2A
